Source: Rummagene, which extracts columns of genes from supplementary tables. Genes are given as human symbols even where the study used another organism, and not in the table's order.

Genes (2039): AAMDC, AASS, ABCB1, ABCC11, ABCC3, ABHD12, ABHD5, ABI2, ABI3, ABRAXAS1, ACAP2, ACE, ACHE, ACOD1, ACOT1, ACOX1, ACOXL, ACSL1, ACSL6, ACSM1, ACSM2A, ACSM5, ACTR2, ACTR3, ACVR1C, ACVRL1, ADAM30, ADAMTSL3, ADAP2, ADCK2, ADCY8, ADCYAP1R1, ADGRB3, ADGRF4, ADIPOQ, ADORA3, AEBP2, AFF4, AFG1L, AFP, AGBL1, AGGF1, AGMAT, AGO1, AGPAT2, AGPAT3, AGT, AGXT2, AHCTF1, AHDC1, AHI1, AHNAK, AHNAK2, AK9, AKAIN1, AKAP13, AKIRIN2, AKNAD1, AKR1C1, AKR1D1, AKT3, ALDH3B1, ALDH3B2, ALDH4A1, ALKBH8, ALOX12B, AMER2, AMN, ANGPT4, ANGPTL1, ANK1, ANK2, ANK3, ANKAR, ANKRD10, ANKRD12, ANKRD18A, ANKRD28, ANKRD30B, ANKRD36, ANKRD40, ANKRD50, ANP32E, AOC3, AP1B1, AP1S1, AP2A1, AP3B1, APBA1, APC, APMAP, APOA1, APOF, APOH, APPBP2, AQP6, AQR, ARB2A, AREL1, ARFGEF3, ARGLU1, ARHGAP21, ARHGAP35, ARHGAP36, ARHGAP42, ARHGAP9, ARHGEF12, ARHGEF28, ARHGEF7, ARID1A, ARID4B, ARID5B, ARL4A, ARL4C, ARL5B, ARMC8, ARRB1, ARRB2, ARSA, ARSD, ASAP1, ASCC3, ASPH, ASPNAT, ATAD2, ATAD3B, ATG3, ATL2, ATN1, ATP11B, ATP11C, ATP13A2, ATP2A3, ATP2B2, ATP5MC2, ATP5MF, ATP6V0E1, ATP6V1D, ATP8A2, ATP9B, ATRX, ATXN3, ATXN7, ATXN7L3B, AURKAIP1, AVL9, AZGP1, AZI2, AZIN2, B2M, B3GALT5, B3GAT2, B3GNT5, B9D1, BAG4, BAGE, BAIAP2L2, BARHL1, BATF2, BBS7, BCL10, BCL11A, BCL2L14, BCL7A, BCLAF1, BDP1, BEGAIN, BEND4, BEST4, BHLHE22, BHLHE41, BIRC3, BLTP1, BLTP3B, BLZF1, BMF, BMPR1B, BMPR2, BNC1, BOD1L1, BOK, BRD10, BRI3, BRWD1, BSND, BTBD2, BTG1, C10orf67, C11orf42, C11orf58, C11orf65, C14orf132, C14orf180, C17orf78, C18orf54, C1QL1, C1orf21, C2, C21orf91, C22orf15, C2orf72, C3orf52, C3orf62, C4B_2, C5orf22, C5orf24, C5orf47, C6orf52, C8orf34, C9orf72, CA2, CAB39L, CACNA1B, CACNB4, CACNG4, CADM1, CADM3, CALB2, CALD1, CALM3, CALML4, CALR, CAMK1D, CAMSAP2, CAPN6, CAPS2, CAPZA1, CAPZA2, CARD10, CARD14, CARMIL1, CARS2, CASD1, CASR, CATSPERD, CATSPERG, CBLN3, CBX2, CBX3, CBX6, CBY1, CCAR1, CCDC116, CCDC171, CCDC172, CCDC18, CCDC186, CCDC197, CCDC40, CCDC50, CCDC59, CCDC60, CCDC7, CCDC82, CCDC88A, CCDC88C, CCL7, CCNC, CCND2, CCND3, CCNL1, CCNY, CCSER2, CD1E, CD209, CD28, CD300A, CD33, CD36, CD4, CD44, CD82, CDC14A, CDC20B, CDC27, CDC34, CDC40, CDC42, CDC42BPA, CDC42BPB, CDC5L, CDCP1, CDH11, CDH13, CDH15, CDH19, CDH4, CDK12, CDK2, CDK5R1, CDK8, CDO1, CDPF1, CEACAM6, CEACAM8, CEBPA, CEBPZ, CEBPZOS, CELF2, CELF4, CEP128, CEP290, CEP350, CEP57, CEP57L1, CEP70, CEP85L, CEP95, CERCAM, CFAP157, CFAP298, CFAP410, CFAP52, CFAP69, CFAP73, CFAP97D1, CFLAR, CFTR, CGAS, CHAC1, CHAF1A, CHCHD5, CHD2, CHD9, CHML, CHORDC1, CHRNA3, CHRNA5, CHRNA6, CHST13, CHST15, CIART, CIDEA, CIDEC, CIMAP1A, CIMAP1B, CIMIP6, CIRBP, CITED1, CLASP1, CLCN4, CLCN5, CLDN12, CLDN18, CLEC10A, CLEC4C, CLEC4F, CLIC2, CLIC4, CLIP1, CLK1, CLK4, CLSTN1, CLTC, CLU, CLXN, CMTM4, CMYA5, CNKSR2, CNKSR3, CNN3, CNOT4, CNOT6L, CNOT9, CNPY2, CNR1, CNST, CNTNAP4, CNTRL, COA1, COBLL1, COG1, COL11A1, COL24A1, COL4A1, COL4A3, CORO7, COTL1, COX5B, CPD, CPEB2, CPEB4, CPNE8, CR1, CRCP, CRCT1, CREBRF, CROCC, CRP, CRYBA1, CRYBB1, CSF3R, CSGALNACT2, CSHL1, CSNK1A1, CSNK1G1, CSPP1, CSTA, CTNNA1, CTSB, CTSC, CUL4A, CUL5, CWC27, CXCL11, CXCL16, CXCR2, CXorf65, CYP24A1, CYP2A7, CYP2B6, CYP2C18, CYP2C19, CYP2C8, CYP2C9, CYP2R1, CYP2W1, CYP3A5, CYP7B1, CYS1, DAB1, DACT3, DAPK1, DAZ4, DBT, DCDC1, DCLK2, DCN, DCP2, DCST2, DCUN1D1, DDHD1, DDX17, DDX3X, DDX43, DDX49, DDX6, DEFB126, DEFB127, DEPDC1, DGAT2, DGKH, DHDH, DHFR, DHFR2, DHRS11, DHX35, DHX36, DHX9, DICER1, DIO2, DIPK1B, DIPK1C, DLC1, DLL3, DNAAF1, DNAAF6, DNAJA1, DNAJB14, DNAJB4, DNAJB9, DNAJC12, DNAJC13, DNAJC3, DNASE1L3, DNASE2, DNM1, DNM1L, DNMBP, DNTT, DOCK2, DOCK6, DOCK7, DOCK9, DOK1, DOK2, DOP1A, DPEP3, DPYD, DPYSL3, DPYSL4, DRC11, DSE, DST, DUSP1, DUSP21, DUX1, DYNC1I2, DYNC2I1, DYNC2LI1, DYRK2, EBAG9, EDIL3, EDNRA, EEA1, EEF1AKMT2, EEPD1, EFCAB13, EFCAB6, EFEMP1, EGFL6, EGFR, EGR4, EHMT1, EHMT2, EID1, EID3, EIF1, EIF2AK2, EIF2S3, EIF3M, EIF4EBP2, EIF4G2, EIF4G3, EIF5, EIF5B, ELF1, ELFN2, ELK4, ELP5, ELP6, EMC7, EML6, ENC1, ENDOV, ENOX2, ENPP3, ENTPD3, EOGT, EPB41L5, EPHA1, EPHA3, EPHA4, EPHB1, EPHB2, EPHX1, EPHX4, EPPK1, EPRS1, ERAP1, ERCC6L2, ERG, ERGIC1, ERGIC2, ERVFRD-1, ESCO1, ESF1, ESR2, ESYT2, ESYT3, ETFBKMT, ETS1, EVI5, EWSR1, EXOC7, EXOSC2, EXT1, EYA3, EZR, F11, F3, FABP7, FAF1, FAM110B, FAM111B, FAM117B, FAM120A, FAM171B, FAM184A, FAM186A, FAM216B, FAM217A, FAM53A, FAM76B, FAM78B, FANCB, FANCD2, FANCM, FAR2, FBLN1, FBP1, FBXL12, FBXO27, FBXO32, FBXO38, FBXO40, FBXW7, FCER1G, FCF1, FCHO2, FCRL2, FCRLA, FEM1B, FER, FERMT2, FGD3, FGD6, FGF12, FGF17, FGFBP2, FGFR1OP2, FGFR2, FHOD1, FKBP10, FKBP8, FLI1, FLT1, FLT3LG, FMNL1, FMNL3, FNBP4, FNDC4, FNIP1, FOLR1, FOLR2, FOXN3, FOXP1, FRAS1, FRMD7, FRMD8, FRYL, FSD1L, FSHR, FST, FTCD, FUCA1, FURIN, FUS, FUT6, FXR1, FYRD1, FYTTD1, FZD6, G2E3, G3BP1, GAA, GABRB2, GAD1, GAGE12F, GAL3ST3, GALNT13, GALNT6, GALNT8, GAPVD1, GAREM1, GARIN3, GART, GATA2, GATA4, GBP4, GCHFR, GDAP1, GFRA2, GGCX, GH1, GHDC, GHRL, GIMAP1, GIMAP1-GIMAP5, GIMAP6, GINS2, GIPC2, GKN2, GLIPR1L1, GLMP, GLRA2, GLRA3, GLS, GLYAT, GMCL2, GMIP, GNA13, GNA15, GNAS, GNG8, GNGT1, GNPTAB, GNRH1, GOLIM4, GOSR1, GP2, GPAM, GPAT4, GPATCH11, GPD1, GPM6B, GPR135, GPR183, GPR20, GPR6, GPRC5A, GPRIN1, GPT2, GRAMD4, GRB10, GREB1, GREM1, GREM2, GREP1, GRIA1, GRIK3, GRINA, GRK1, GRK5, GRN, GRTP1, GSDMB, GSN, GSTA3, GSX1, GTF2A1L, GTF3C3, GTPBP3, GTSE1, GUCA1C, GUCY1B1, GYG2, GYPA, GYPB, H1-4, H1-5, H1-6, H2AC19, H2AC8, H2BC11, H2BC15, H3C2, H3C3, H3C6, H3C7, H3C8, HADH, HAPLN4, HAPSTR1, HAS3, HAUS2, HAUS3, HAUS6, HBA2, HBB, HBD, HBEGF, HBG2, HBP1, HBS1L, HCFC2, HCK, HDGFL3, HDIP1, HEATR1, HECTD1, HELLS, HELQ, HEPN1, HERC1, HEY2, HFM1, HHLA2, HIF1AN, HIPK2, HIVEP2, HLA-DOA, HLF, HMG20B, HMGA2, HMGB1, HMGCLL1, HMHB1, HMX1, HNRNPC, HNRNPD, HNRNPH1, HOOK3, HOXB5, HPDL, HPSE, HRH3, HS3ST3A1, HS3ST3B1, HS6ST1, HSD17B12, HSD17B4, HSP90AA1, HSP90AB1, HSP90B1, HSPA14, HSPA4, HSPD1, HSPH1, HTATSF1, HTR1D, HYCC1, HYCC2, ICAM5, ICOSLG, IDI1, IFI16, IFNGR1, IFRD1, IFT56, IGF1, IGFL2, IGFN1, IGH, IGLL5, IGSF22, IGSF8, IKZF1, IKZF4, IL10RA, IL17F, IL17RA, IL1RAP, IL23R, IL2RA, IL38, IL6R, IL6ST, ILRUN, INF2, INO80D, INPP4B, INSR, INTS6, INVS, IPO7, IPO9, IQCJ-SCHIP1, IQGAP1, IRAK3, IRGQ, IRX2, ISYNA1, ITCH, ITGA1, ITGA11, ITGA8, ITGA9, ITGB1BP2, ITGB2, ITLN1, ITPR2, ITPRID1, ITPRID2, ITPRIPL2, IWS1, JADE2, JAK1, JCAD, JMJD1C, JMY, KANK4, KANSL3, KAT6A, KATNAL2, KATNBL1, KBTBD2, KCNA10, KCNAB1, KCNAB2, KCNC1, KCND3, KCNE4, KCNG4, KCNH2, KCNH7, KCNIP2, KCNJ16, KCNJ2, KCNJ5, KCNK1, KCNK3, KCNS2, KCTD7, KDM6A, KDM7A, KHK, KIAA0930, KIAA1586, KIF1A, KIF21A, KIF21B, KIF3A, KIF5B, KIR2DS4, KISS1, KLB, KLC3, KLF12, KLF16, KLF6, KLF9, KLHDC8B, KLHL18, KLHL22, KLHL24, KLHL5, KLHL9, KLK10, KLK9, KMT2A, KMT2C, KMT2E, KNL1, KRAS, KRIT1, KRR1, KRT32, KRT6A, KRT78, KRTAP4-9, KSR2, KY, LACTB, LAGE3, LALBA, LAMA3, LAMB3, LARP1B, LARP4, LARP7, LARS1, LAT, LCA5, LCE1B, LCNL1, LDHD, LDLR, LEP, LEPROT, LETM2, LGALS12, LGMN, LILRA2, LILRA3, LIMA1, LIMD2, LIPA, LIPE, LIX1L, LKAAEAR1, LLGL1, LMAN1, LMBRD1, LMBRD2, LMO2, LMTK3, LOC100533997, LOC389831, LPP, LRATD2, LRCH2, LRIG1, LRP1, LRRC1, LRRC25, LRRC58, LRRFIP1, LRRFIP2, LRRTM4, LSAMP, LTN1, LTV1, LUC7L3, LYST, LZTS1, MAB21L2, MACC1, MACROD2, MAGEB18, MAGEB3, MAGEC3, MAGI1, MAL2, MAMDC4, MAN2B1, MAN2B2, MANEAL, MAP1B, MAP1S, MAP2K4, MAP3K9, MAP4, MAP4K5, MAP9, MAPK1IP1L, MAPK6, MAPK8IP1, MAPK8IP2, MAST4, MATCAP2, MAZ, MBD3, MBD6, MBNL1, MBNL2, MBTD1, MCFD2, MCL1, MCM10, MCMDC2, MCPH1, MCTP1, MDGA1, MDM2, ME2, MED13L, MEF2A, MELTF, MESP1, MET, METTL14, METTL15, MFAP3L, MFNG, MIB1, MIDEAS, MIER1, MIOX, MIS18BP1, MKX, MLLT10, MME, MMP11, MMP12, MMP25, MMP28, MOB3B, MOBP, MOG, MON2, MORC1, MORF4L2, MOXD1, MPEG1, MPHOSPH10, MPHOSPH9, MPP1, MPP2, MPZL3, MRAP2, MRE11, MRO, MRPL20, MRPL41, MRPS18C, MS4A14, MS4A4A, MS4A5, MSMB, MTAP, MTARC1, MTCL2, MTCL3, MTMR7, MTSS2, MUC20, MUC3B, MXD1, MYH14, MYH6, MYH7, MYL4, MYO16, MYO1F, MYO3A, MYO6, MYOZ3, MZT1, N4BP2L1, NAA15, NAA16, NAALAD2, NAGPA, NAMPT, NANOS1, NAP1L4, NASP, NATD1, NAV2, NBAS, NBN, NCKAP1L, NCLN, NCOA7, NCOR2, NDOR1, NDST4, NDUFA10, NDUFAF5, NEBL, NEDD1, NEDD4L, NEK1, NEK11, NEK3, NEK4, NEK6, NES, NETO2, NEXMIF, NEXN, NF1, NF2, NFAM1, NFAT5, NFE2L2, NFIA, NFIB, NFIX, NFKBIZ, NFRKB, NGLY1, NHSL2, NINJ1, NIPAL3, NIPBL, NKTR, NLRC4, NLRP10, NMNAT2, NNAT, NOCT, NOLC1, NOVA2, NOX4, NPAS3, NPHS2, NPIPA5, NPL, NPVF, NR1D1, NR1D2, NR1H4, NR1I3, NR6A1, NRG1, NRK, NRROS, NRXN1, NSD3, NSMAF, NSUN6, NT5C2, NTNG1, NTRK3, NUCKS1, NUDCD1, NUDT4, NUFIP2, NUP210, NUP50, NUP54, NUP58, NXPE1, NXPE3, NYNRIN, OBP2A, OCIAD1, ODF1, ODF2L, OGA, OGFOD3, OLIG2, OMD, OR12D2, OR13C4, OR2F2, OR2J2, OR51E1, OR52A1, OSBPL6, OSBPL8, OTOGL, OTOP2, OTUD4, OTUD7A, OTUD7B, OVCA2, OVOL1, OVOL3, P2RX6, PACS1, PACS2, PACSIN1, PAGE1, PAK3, PALLD, PALM2AKAP2, PALMD, PANK3, PANX3, PAPOLA, PAPPA, PAQR3, PARP3, PARVG, PATJ, PAX8, PAXBP1, PCBP2, PCDH11Y, PCDH17, PCDH9, PCDHA2, PCDHB1, PCDHB11, PCDHB6, PCDHB9, PCDHGA10, PCDHGA9, PCDHGB7, PCED1B, PCGF3, PCK2, PCM1, PCMTD1, PCNP, PCNX1, PCSK6, PDCD1, PDCD4, PDE1C, PDE3A, PDE4A, PDE7B, PDE8B, PDGFA, PDK1, PDK2, PDLIM5, PDP1, PDZD8, PELI1, PER2, PER3, PEX13, PEX14, PGK1, PHACTR2, PHC3, PHF20L1, PHF21B, PHF3, PHLDB2, PIAS2, PID1, PIGA, PIGR, PIGS, PIK3C2A, PIK3CA, PIK3R1, PIK3R5, PILRA, PIP5K1A, PITX1, PLA2G6, PLA2R1, PLAAT2, PLBD2, PLCB4, PLCL1, PLEKHG4B, PLEKHH1, PLEKHH2, PLEKHM1, PLEKHS1, PLIN1, PLIN4, PLIN5, PLK4, PLOD1, PLP1, PLTP, PLXNB2, PM20D2, PNISR, PNKD, PNLIPRP1, PNO1, PNPLA2, PNPLA3, PNPLA8, PNRC2, POC1A, POF1B, POLB, POLK, POLR1H, POLR2A, POLR2J2, POLR3E, POLR3G, POLR3H, POLRMT, POPDC1, POSTN, POU2F1, POU2F2, POU5F2, PP2D1, PPAT, PPFIA1, PPFIA2, PPFIBP1, PPHLN1, PPIG, PPM1D, PPM1H, PPP1R12A, PPP1R12B, PPP1R16A, PPP1R1A, PPP1R1B, PPP2R5E, PPP4R2, PPP4R3A, PPP6R3, PPTC7, PRAG1, PRAMEF12, PRB3, PRCP, PRDM11, PRDM15, PRDM2, PRDM5, PRICKLE1, PRKAA1, PRKAB2, PRKACA, PRKAR2B, PRKCB, PRKCD, PRKCSH, PRKD1, PRKD3, PRKDC, PRKN, PRLR, PRMT1, PRMT7, PRPF39, PRPF40A, PRR14, PRR14L, PRR18, PRRC1, PRRC2C, PRRX1, PRSS3, PSG6, PSME4, PSPH, PSTPIP1, PTAFR, PTAR1, PTBP3, PTCHD1, PTEN, PTGDS, PTGER3, PTK2B, PTN, PTPN1, PTPN11, PTPN12, PTPN2, PTPN4, PTPRA, PTPRB, PTPRF, PTPRK, PTPRN, PTPRZ1, PTX3, PUM3, PURA, PUS7, PXK, PYCARD, QKI, QSER1, R3HCC1L, RAB11FIP4, RAB12, RAB18, RAB21, RAB27A, RAB2A, RAB32, RAB38, RAB3B, RAB3GAP2, RAB5A, RAB7A, RABEP1, RABL3, RAD51B, RAD54L2, RAD9B, RAG1, RANBP2, RANBP9, RAPGEF2, RAPGEF5, RARRES1, RASGRP1, RASGRP4, RASSF3, RASSF8, RAVER2, RBAK, RBBP6, RBFOX3, RBL1, RBL2, RBM18, RBM25, RBM26, RBM27, RBM33, RBM43, RBM6, RBMS3, RBP4, RBPJ, RC3H1, RCBTB1, RCSD1, RECQL, REL, RENBP, REPIN1, RESF1, RETNLB, REV3L, RFFL, RFX3, RFX4, RFX7, RGL3, RGMB, RGPD2, RGS11, RGS2, RGS4, RGS5, RHEB, RHOJ, RICTOR, RIF1, RIMS3, RIOK3, RIOX2, RIPK2, RLIG1, RMC1, RMDN3, RND3, RNF103, RNF130, RNF135, RNF144A, RNF150, RNF180, RNF19A, RNF31, RNF6, RNGTT, RO60, ROCK1, RORA, RORB, RPAIN, RPAP3, RPF1, RPRD2, RPS27, RPS6KA1, RPS6KB1, RRM2, RRP15, RSF1, RSRC1, RSRC2, RTN2, RTN4R, RTN4RL1, RTP4, RUNX1T1, RUSF1, RXFP1, S100A7A, SACK1H, SAMD4A, SAMD5, SAMD9L, SAR1A, SAR1B, SASH3, SAV1, SCAF11, SCAF4, SCAI, SCAMP1, SCAMP5, SCAND3, SCARB1, SCARB2, SCD, SCFD1, SCGB1C2, SCIN, SCML4, SCN11A, SCN5A, SCN8A, SDR9C7, SEC14L2, SECISBP2L, SEL1L2, SELENOI, SEMA6B, SEPTIN11, SEPTIN7, SEPTIN9, SERHL2, SERPINA1, SERPINB6, SERPINE1, SERPINE2, SETBP1, SETD3, SETD7, SETD9, SETDB2, SETSIP, SF3A2, SF3B1, SFRP5, SFSWAP, SFTPA2, SGCA, SGK2, SGPP2, SH3BP2, SH3D19, SHISA6, SHOX2, SHROOM1, SIDT1, SIGLEC1, SIGLEC11, SIGLEC5, SIGLEC7, SIK3, SIKE1, SKIC3, SKIL, SLAIN2, SLC11A1, SLC16A1, SLC16A7, SLC19A3, SLC1A2, SLC20A1, SLC20A2, SLC22A23, SLC23A1, SLC23A2, SLC24A3, SLC24A4, SLC25A36, SLC26A2, SLC28A2, SLC29A3, SLC2A13, SLC2A4RG, SLC2A9, SLC30A4, SLC35F5, SLC36A4, SLC38A1, SLC38A10, SLC38A2, SLC39A14, SLC39A8, SLC43A2, SLC44A1, SLC46A1, SLC46A2, SLC49A3, SLC5A8, SLC6A2, SLC6A20, SLC6A4, SLC9A5, SLC9A7, SLCO2B1, SLCO3A1, SLF1, SLFN13, SLITRK6, SLURP1, SMAD5, SMAD9, SMC1A, SMC3, SMC4, SMC5, SMCHD1, SMIM10L1, SMPDL3B, SNAPC1, SNPH, SNRNP48, SNTB2, SNX20, SNX22, SNX25, SOCS2, SORL1, SOS1, SOS2, SOX6, SP100, SP2, SP5, SPATA31F3, SPATA6L, SPATA9, SPEN, SPI1, SPINT2, SPMIP8, SPOCD1, SPOCK3, SPON1, SPPL3, SPTBN1, SPTY2D1, SQSTM1, SRCIN1, SREK1, SRGAP2, SRGAP2C, SRP72, SRRM2, SRRM4, SRSF10, SRSF12, SRSF3, SRSF5, SSBP1, SSX1, SSX2B, SSX3, ST14, ST3GAL2, ST8SIA3, STAC3, STAG1, STAG2, STAT1, STIL, STIP1, STK26, STK3, STK4, STPG4, STRIP2, STX1B, STX2, STX6, STXBP2, STXBP3, STYX, SULT1A1, SULT1A2, SULT1A4, SULT1C2, SUN1, SUPT16H, SUPT6H, SUSD4, SV2C, SYCN, SYCP2, SYNCRIP, SYNE2, SYNJ2, SYNJ2BP-COX16, SYNPO2, SYNPO2L, SYT7, SYT9, TACC1, TACSTD2, TADA2A, TAF1, TAF2, TAF5L, TAF9B, TAFA4, TAFA5, TAGLN3, TANC1, TANK, TAOK1, TAS2R19, TAS2R38, TAS2R45, TASP1, TAT, TBC1D13, TBC1D16, TBC1D19, TBC1D2, TBCD, TCAIM, TCEA1, TCEAL7, TCEANC, TCERG1, TCF21, TCF3, TCF4, TCP11L2, TDRD3, TEAD1, TENT5C, TES, TET2, TEX11, TEX36, TEX47, TEX9, TF, TFAM, TFG, TFPI2, TGFB1, TGM1, TGM4, THAP5, THEMIS2, THOC2, THRA, THRAP3, THRB, THRSP, THSD4, THUMPD3, TIA1, TIGD4, TINCR, TIPE3, TLE4, TLN1, TLN2, TM4SF18, TM7SF2, TM9SF3, TM9SF4, TMC6, TMCO5A, TMEM132B, TMEM132C, TMEM171, TMEM219, TMEM234, TMEM259, TMEM33, TMEM37, TMEM40, TMEM47, TMEM65, TMEM74, TMEM86A, TMF1, TMOD3, TMPPE, TMPRSS2, TMTC1, TMTC3, TNFAIP3, TNFRSF10C, TNFSF10, TNFSF12-TNFSF13, TNFSF13, TNK2, TNKS, TNKS2, TNPO1, TNRC18, TNRC6C, TNS1, TOB1, TOP1, TOP1MT, TP63, TPCN1, TPCN2, TPD52, TPH1, TPM4, TPR, TPRKB, TRA2B, TRAF4, TRAPPC1, TRAPPC13, TRAPPC2L, TRARG1, TRAT1, TREML2, TRIB1, TRIM14, TRIM2, TRIM23, TRIM31, TRIM67, TRIOBP, TRIP11, TRMT1, TRMT10A, TRMU, TRPC5, TRPC5OS, TRPC6, TRPM6, TRPM7, TRPM8, TRPS1, TRPV2, TRUB1, TSC22D2, TSC22D3, TSPAN14, TSPAN2, TSPO2, TSSK2, TSSK3, TSSK6, TSTD1, TTC22, TTC23, TTC23L, TTC33, TTC39A, TTC39B, TTC6, TTLL5, TTLL9, TTYH2, TTYH3, TUBGCP2, TULP2, TUNAR, TUSC3, TUT7, TWF1, TXNDC17, TXNDC2, TYMS, TYRO3, TYW3, U2SURP, UACA, UBE2G2, UBE2QL1, UBE2V2, UBE3A, UBE4B, UBIAD1, UBN2, UBQLN3, UBXN10, UBXN4, UCHL5, UCP2, UEVLD, UFL1, UGCG, UGGT2, UGT1A3, UGT3A1, UHMK1, ULK4, UNC13D, UNC5B, UNC80, UNC93B1, UQCC5, USB1, USF3, USP1, USP10, USP12, USP2, USP25, USP29, USP33, USP34, USP47, USP48, USP53, USP8, USP9X, UTP23, UTP4, UTS2, VAC14, VAMP2, VAPA, VAV2, VDAC3, VEGFB, VENTX, VGLL3, VIL1, VNN1, VNN2, VPS13B, VPS35, VPS35L, VPS50, VSIG2, VWA1, WAS, WASL, WDHD1, WDR1, WDR43, WDR62, WDR74, WFDC2, WFIKKN1, WNT2B, WNT7B, WNT9A, WRN, WTAP, WWC1, WWC2, WWTR1, XAF1, XKR4, XPNPEP2, XRCC6, XRN1, XRRA1, YAF2, YBEY, YLPM1, YME1L1, YPEL2, YTHDC1, YTHDC2, ZBED6, ZBP1, ZBTB10, ZBTB16, ZBTB20, ZBTB21, ZBTB22, ZBTB38, ZBTB40, ZBTB42, ZC3H7A, ZCCHC2, ZCCHC7, ZDHHC12, ZDHHC13, ZDHHC22, ZEB2, ZFAND5, ZFC3H1, ZFHX3, ZFP36L2, ZFP37, ZFP57, ZFP91, ZFR, ZFY, ZFYVE16, ZGRF1, ZMIZ1, ZMYM2, ZMYM5, ZMYM6, ZMYND11, ZMYND8, ZNF124, ZNF136, ZNF141, ZNF148, ZNF22, ZNF224, ZNF23, ZNF267, ZNF273, ZNF277, ZNF3, ZNF316, ZNF322, ZNF326, ZNF365, ZNF385D, ZNF397, ZNF416, ZNF431, ZNF438, ZNF541, ZNF544, ZNF568, ZNF572, ZNF598, ZNF626, ZNF638, ZNF644, ZNF652, ZNF654, ZNF655, ZNF665, ZNF675, ZNF678, ZNF688, ZNF770, ZNF771, ZNF800, ZNF821, ZNF839, ZNF85, ZRANB2, ZYG11B, ZYX
Column: Table1.XLSX-RA-targets-AAK1
Caption: Click here for additional data file

Genes (57): ABCB1, ACE, ACHE, ADORA3, AOC3, CA2, CDK2, CDK5R1, CFTR, CNR1, CTSB, CTSC, CXCR2, CYP2C19, CYP2C9, EDNRA, EGFR, EPHA1, EPHA3, EPHB1, EPHB2, EPHX1, ESR2, F3, FLT1, FUCA1, GRIA1, HPSE, HSP90AA1, INSR, JAK1, MCL1, MET, MME, MMP12, NAMPT, NFE2L2, NOX4, PDE4A, PIK3CA, PIK3R1, PRKCD, PRKDC, PTGER3, PTK2B, PTPN1, PTPN11, PTPN2, RBP4, RORA, SCD, SERPINE1, SLC28A2, SLC6A2, SLC6A4, TOP1, TYMS
Column: Table1.XLSX-57_intersection_targets-The_expression_of_57_intersection_targets
Caption: Click here for additional data file

Paper: PMC10040578 (part 2 of 2)
